Paper: PMC11349380 (part 4 of 6)
Gene lists read by software from the paper's tables and supplementary files (Rummagene). Names were converted to human gene symbols, whatever the organism studied; row order is not kept.

Column: mmc2.xlsx-UnStimualted_Unique-Gene_Symbol
Genes (53): MED12, MYO1A, RGS11, ORC4, TTC19, UQCRFS1, BSG, RPL3L, CFB, ARHGEF18, LOC102723407, SKIC3, NOP53, PSMD10, HDDC2, DLST, PDS5A, GIPC1, MRPL46, SUN2, ACTBL2, KRT26, LRG1, MTG1, RBSN, KNG1, PPIE, MRPL58, NOC4L, CHCHD1, SRSF7, APCS, GNG12, SCD, ACOT8, MLH1, SERPINC1, RAB31, HS2ST1, RNGTT, IGL, TMEM11, MMS19, PRPF6, TRAM1, MRPL30, UFD1, PIGR, FKBP11, STRIP2, C9, F2, MARK2

Column: mmc2.xlsx-PEPTIDES-Ensembl_Gene_ID
Genes (1843): CAB39, ACOT8, TMX3, UQCRFS1, KRT4, LMNB2, HNRNPC, RAB3D, SKP1, RAB6C, GNAT2, STRN3, FANCI, PABPC3, ATP1A4, RANBP6, MAP2K1, FECH, PLAA, ATF1, TADA2B, PRKCD, RPS4X, DDX25, NPEPPS, PRPS1L1, RO60, NUCLEOLIN, CREB1, CRYZ, RFC4, GNB2, ATP13A1, IVD, S100A6, RUNX1, RPL13A, LMAN1, ARFGEF2, MOGS, DDX19B, JUP, LYZ, DNM3, HBB, PRDX4, A2M, KRT6A, COPG1, PRPS2, FUS, TRMT112, PSMA3, SKIC3, RPL26, KHSRP, H1-6, CENPE, DHRS7B, MRPL46, MRPS11, CISD1, HBD, TUBAL3, TGM5, CNOT1, CDK6, PFKL, TMED4, SPIN4, PSMC3, EEF2, MRPS7, AP2M1, EEF1G, CDK4, EFHC1, NCCRP1, DIPK2A, EHD1, SRSF8, PYGB, POTEE, VWA8, NDUFAF2, HDAC2, IRS4, KRT76, TUBA1C, NVL, GPX1, CCDC86, UBE2D3, SEC61A2, PLBD2, SRSF7, RUVBL2, SACM1L, SLFN13, DNAJC10, VPS35, RAB6A, NME3, ACAD11, ITIH2, RAB14, RFC5, PFKFB4, ACP1, KRT14, TLE1, AP1M1, YME1L1, AAAS, SEPTIN8, ELAC2, POLDIP2, APOD, GANAB, CTPS1, MAP2K7, HPRT1, ATP5F1D, SAR1B, DPH2, HPX, HSPA2, FGFR4, PIGR, TLK1, RRAS2, SCCPDH, ASAH1, HSPD1, KRT1, DCAF7, CHTF8, COQ8A, ATAD3B, UFD1, LIG3, AARS1, CLTCL1, EIF3C, SERPINA12, CIT, SEC61B, LRRC15, H1-0, UBE3C, CUL1, RTL8B, AIMP1, PTPN2, KRT6B, CDK17, SEPTIN2, GLRX3, PLXNA4, RAC3, HTRA3, PRKCB, COL1A2, EIF3E, KLK7, ILF3, RTL8C, NRAS, GFPT2, TARS2, ALDH3A2, NFS1, POLR2E, HPF1, HBG1, SLIRP, MYO1A, PNPT1, SUB1, H1-3, STT3B, RPS26, NTHL1, ILF2, ATP6V1B1, EIF2AK3, DDOST, RAN, XRCC6, RAC2, KRT17, EIF3H, AAMP, CHCHD1, RHOB, FAR2, UQCRQ, CFL1, SMAD4, HNRNPA2B1, GET3, NMT1, GNAI2, ACKR1, ARL6, PSMB4, CAT, TPM3, RPS20, EIF2S3B, PLOD1, RPLP2, SLC25A11, GET4, POTEI, LPCAT3, MYBBP1A, IRAK1, RARS1, MRPS28, SCPEP1, APOB, RBMXL1, KRT26, QKI, CERS2, KRT8, EPB41L3, ARL8A, YARS2, ITGB1, ALDH3A1, H2AC21, PARP1, DDX46, RIMOC1, ATP6V1E1, FDXR, RHOT1, FLNC, RAB21, XPO7, MLEC, LONP1, HDAC3, KRT7, FGR, UGGT1, AIMP2, RPL17, CAPZA1, KRT5, FRYL, CMPK1, RPL3, SERPINC1, HSPE1, SRP14, KARS1, RPL5, APCS, DDX17, L2HGDH, METAP1, UGGT2, DIMT1, MTPAP, DENND5A, CHTOP, RAB11A, ATP1A1, PSMD13, TUBB8B, EIF3B, MYO6, CDC37, HSP90AA1, DNMT1, DNAJB12, SLC25A6, LMNB1, RPL30, FEN1, CHD4, AP2A2, YTHDF1, IDE, PKM, LYPLAL1, RTCB, RAB30, HSPA8, PRDX3, RRM1, NDUFS4, FKBP11, SEMG2, S100A2, H2BC9, ARF4, HSPA4L, RPS13, TTR, TPI1, TUBB8, ELOVL1, SMPD4, IMPDH1, A2ML1, LCK, KRT3, NEFL, IGF2BP2, HAL, RPS7, RPL11, TRAM1, NDUFB6, GC, TCOF1, CTBP2, MDH2, ENO1, RPS16, RPS6, TOR1A, DNAJB8, SFXN1, CHP1, ACADVL, ATP5MF, UBE2D2, MTARC1, HSPA4, CSNK2A1, MPC2, FAM3B, ST13, ALDOA, RAB3C, IGBP1, DLD, ATP5PB, PMPCB, PSMD14, SH3BGRL3, RPL34, TTC19, ELAVL1, SERPING1, VAMP2, NOP14, ERCC2, KRT84, SNRNP70, TBCD, LEMD2, HNRNPA1, TBL2, COX6C, VTN, ARCN1, ATAD3A, CLTC, CBX3, RBFOX3, SLC25A31, MRPL43, PPM1F, ZMPSTE24, ATP2B2, GGCT, HP, SDR9C7, CPNE2, CSNK1G3, MRPL30, RPS15, DAD1, BLK, DLST, RIC8A, TMEM109, PLXNA2, PSMB2, HDHD5, DDX4, HIGD1A, RAB8A, IL36G, PRDX5, NDUFA9, SERPINB12, DHX9, DRG1, LGALS3BP, RPL36A, CDK1, KRT6C, S100A11, SNRPA, TIMM23B, COX4I1, ATP5MG, COPS8, KRT80, LCN2, MYH14, VAPB, ASPRV1, PRSS37, PSMD5, G6PD, APMAP, C9, SORD, UCHL5, RPS10, SCO2, ANXA1, CST2, UPF1, PRPS1, UQCRC2, IER5, TMEM160, IGLL5, H2AJ, PPA1, LRG1, ACO2, GNAS, FLNB, FYN, DSTN, SNRPN, KRT83, PSAP, VPS4A, IARS1, STRN4, SAMM50, ERP29, GNB4, DNM2, FAM162A, TUBB6, ACSL1, MRPL53, RAB5C, STOML2, RNF113A, GNAO1, GSTP1, SUCLG1, CHLSN, ATP4A, TUBA4B, SLC25A15, POR, PPP6C, ORM2, HLA-C, SMAD5, PCBP1, SOD2, SFN, SMAD1, ETF1, UQCRC1, YWHAG, PPIP5K2, KRT15, CST1, YIF1B, GNAQ, GCDH, DTYMK, UBE2N, ARL1, PDHB, RPS23, SEPTIN6, PHETA1, UTS2, ANXA7, PRDX6, KTI12, VDAC3, PTK6, SEMG1, KRT28, CTSH, PSMD7, CLPTM1, NME1, PID1, ITGB2, EMC1, TKT, CCT6A, STK4, RRAGD, NDUFS6, PPA2, STAG3, RRAS, RPS21, RPS27L, UBC, DCD, MRI1, RAB38, ACADSB, XPOT, CSTB, IVL, CAD, TLK2, RAB3GAP2, CTSA, COPB1, UBE2E2, GAPDH, TLN2, NSDHL, HTRA2, LRRC1, CAPNS2, TPP1, HADHA, MRPL17, CST6, GOT2, PFKM, TUBB4A, CEPT1, MPV17, RAB5A, HACD3, ALDH18A1, MCM4, S100A3, RPL8, COX15, AMY2B, CP, ATP6V1A, UBIAD1, KIF1B, HSPA6, RRAGB, TOMM40, PRKAR1B, GPD2, PPP1CB, C1QBP, TXNDC5, ABCF2, AP2B1, HDDC2, EIF4A3, CPNE5, KLK5, ADRB2, NSUN4, SPTLC1, PSMA7, HSPH1, RAB9B, GDPD3, S100A9, FLOT2, PTP4A1, FAR1, IDH2, RPL18, TPM4, AIFM1, RPL10A, DYNLL1, SRSF1, MRPL16, PPP2R2D, IGF2BP3, TFAM, COPZ1, TIMM21, OTUB1, PSMB6, TUBB1, INSR, IL37, PSMD11, SF3B3, PPP1CC, SEC11A, NARS1, RAB34, MRPL34, GRWD1, VAMP3, PIK3C2A, RAB37, FGFR1, TMEM126A, MRPS21, LPCAT1, DYNC1H1, U2AF1, UBE2G2, GALNT18, PREB, SND1, EMC3, RAB13, FGFR2, LANCL1, RRAGC, TMEM33, PPT1, DSC2, GFPT1, MAST4, SRP19, TST, ALG2, HSD17B12, OCIAD1, SLC41A2, AMY2A, NDUFAF4, FIGNL1, EIF4A2, G3BP1, HDAC1, S100A7, CLPB, SRRT, KRT85, YWHAQ, SCGB1D1, RBBP4, SNX32, FARP1, ECHS1, ARL5A, PTRH2, CDK13, FEM1B, GM2A, MLH1, EEF1E1, SDHA, CFH, BPIFB1, ATP5F1B, RPS11, TMEM11, APOC1, ATP5F1A, BAG2, ACSL6, COPA, TMEM167A, HNRNPA1L2, IGF1R, TMED9, SFPQ, RPL22, SEPTIN7, PRR23D2, PTPN1, RPL26L1, H2AC20, APOA1, MAPK1, HSP90B1, C11orf98, TTN, CCDC88B, RPL6, PYCR2, WDR17, GRK2, UCK1, HMOX1, PES1, CKB, PRMT1, EHD4, STON2, HNRNPA3, EPHX1, MAT1A, STRN, RAB18, COQ5, PRPSAP1, EMD, NAA10, INO80, KNG1, DNAJC19, RHOA, MRPS34, VBP1, RAB31, H2AC1, UCK2, KRT73, OGFOD3, H2BC12L, GSTK1, RAB25, GADD45GIP1, EIF4A1, ALDH3B2, RPL27A, H2BC1, DPM1, RPL3L, COX20, PSMD1, TUBGCP2, HNRNPH2, KRT18, GOLGA4, POLRMT, YBX1, ANXA5, APOO, IPO5, ORMDL2, TRAPPC5, NDUFA12, RABL3, MRPL33, ESYT2, PGRMC1, TRABD, PCBP2, F2, ERP44, TUBG2, METAP2, COX5A, GNA14, RTN4, PGK1, PABPC1L, COASY, RBBP7, ACTN1, DMBT1, ASCC3, CPNE8, P4HB, ARF5, ORC4, HADHB, LMNA, GPI, ERLIN1, ADPGK, MTHFD2, EMC7, APOH, PTP4A2, PAPOLG, MYL12B, CCT2, MAT2A, RPL14, PFKFB2, PKN1, NDC1, ALOXE3, RAB33B, OPA1, CAPNS1, TMED10, TMEM177, RPS27A, RAF1, PAICS, SYNCRIP, GSN, RPL18A, ATP5F1C, TMEM70, VIM, CREG1, PRDX2, DIRAS1, PDHA2, MAST2, RPS14, MRPS35, RAD51, CSNK1G2, RBX1, AZGP1, MRPL10, HARS1, SRRM1, RPS4Y2, TLE4, ORMDL1, SNRNP200, CFAP20, PPP1CA, MRPL18, KRT27, UBL5, MCM8, STUB1, MTX2, H2BC14, DAP3, MTX1, NEFM, SYVN1, RPL31, PHB2, TMPRSS13, DARS1, MYH10, SMARCA5, GSDMA, SRP68, KRT71, HPR, ARF3, RPS6KA6, EIF2S3, RPL29, ANXA11, CCT8, GNAI1, BUB3, CTNND1, TRIM23, GBA1, IMMT, SDHB, H2BC3, RRAGA, RBMX, EHD2, C4BPA, KRT9, RPL15, ARF6, RPL12, TIMCC, GPNMB, TARDBP, SNRPC, GPHRB, CSTA, DNAAF5, CCDC127, FARSA, ACAD8, EIF5A2, RAC1, POF1B, STIP1, SLC41A1, ETFA, EPRS1, HBE1, ATP2A2, DDX3Y, QARS1, MED12, ATP1A3, ACADM, PHB1, PCYOX1, SRSF3, DIS3, GLT8D1, EIF4G1, CNP, H2BC5, DCAKD, LMF2, PSME3, KRT19, IDH3B, H2AZ2, SLC25A1, H1-10, LRPPRC, NDUFS7, HELLS, PERP, NOP53, POTEJ, RPL19, VSIG8, RPS29, ANKRD61, APOA2, HBZ, ATXN1, GIPC1, DNAJB1, CDK2, ELOC, PFN1, H2AC12, UBA2, STK39, HBG2, ENO3, UBXN6, ATP5PD, HM13, CCDC175, PSMA6, STT3A, SEC63, CPVL, CNDP2, LRRC59, PPIP5K1, SERPINA3, PUM2, NONO, CDK15, GPN1, PCDHA8, RAB1A, TGM3, PTBP3, LPGAT1, PRSS3, JCHAIN, UBE2E1, RPL35A, SGPL1, RFC3, ARL5B, PIP, ATP6V1E2, TOR1AIP1, RBM14, GNA11, RAB43, TM9SF3, COA7, H2AC14, PUM1, GNB3, RHEB, FASN, SPTBN1, NOL7, TECR, ALDH7A1, DYNC1I2, MIXL1, DNAJB9, CDC42, ARG1, PSMC1, ACACB, DSP, CALML5, PSMC2, DCUN1D5, UBR4, HLA-A, CASP14, RAB8B, TRAP1, RAB6D, RER1, H2BC21, IQCB1, FKBP4, RPL35, CUX2, ITGB5, PTBP2, TUBA4A, SMC1A, SAR1A, VDAC1, RAB2B, NDUFA10, A1BG, TPM1, MAST3, RAB9A, MCM6, H2BC11, IDH3G, EXD2, NDUFV1, ALB, HNRNPDL, GTPBP4, MSMO1, GFAP, UCKL1, SDF2, ERGIC1, HINT1, MYL9, UMPS, PFKFB3, ME1, RCN1, SERPIND1, CHD5, PFKFB1, COPE, YTHDF2, SLC25A17, RPL27, CUL2, ALDH3B1, PSMD4, FFAR1, SORT1, MRPS23, POLD1, SRP54, HRNR, NIPSNAP1, HLA-B, RPLP0, DNAJB6, KRT82, HNRNPAB, TIPRL, KRT38, PPIF, MCM7, KLK11, AURKAIP1, KRT86, PSMD12, C1orf226, SEPTIN14, POLR1C, DSC3, PPP2CB, DDX41, TUBA3E, FASTKD1, H2BC17, PSMD6, MYO1B, YARS1, TLE3, H1-5, C11orf68, PI4K2A, CDK5, ANXA4, RPL4, ALAD, CHCHD3, DES, ORC6, NUP155, DNAH8, STAU1, KRAS, NIPSNAP2, ADAM10, RBMS1, PRKRA, JHY, CTNNB1, VPS4B, SNRPA1, RPS4Y1, S100A14, MLF2, KRT16, SMARCE1, TMEM161A, ALOX12B, CALU, MCMBP, ACADS, ACTBL2, ALDH5A1, MAK, SERPINB2, RPL10L, NDUFV2, RACK1, ACTR2, PPIE, CALR, GNAI3, VCP, IPO7, BTN2A1, ATP2A3, EIF3A, MARS1, H3-7, SNRPB2, ATAD3C, UBB, CTSC, PGRMC2, EIF4E2, XPNPEP3, ACTG2, PLCB4, SCGB2A1, RAB2A, MTOR, CKMT2, SLC25A4, ACSL3, ECM1, PNP, DEK, PLD3, RANGAP1, PLBD1, IDH1, PDIA3, STRIP2, H2AX, PIN1, RBM4B, HKDC1, SNRPD2, GLUD1, ALDH1A3, EIF5AL1, SERPINB7, TIMM44, KRT222, EEF1A1, EIF3L, SLC41A3, PSMB7, PRKAG1, DDX1, YWHAB, HSD17B10, KRT79, RAB39B, RPS27, MRPL12, MRPL27, CDK20, CDK11A, LYG2, RPL36AL, SIGMAR1, S100A8, MRPS2, CCDC22, PC, NDUFS2, C5AR1, CDK9, KRT77, RPL37A, SAE1, USP7, SNU13, H1-4, AHSA1, NUDT21, TLE2, SYNGR2, APRT, CDK3, IQGAP2, NUDC, FLG2, RAB10, NT5C3A, MTHFD1L, SERPINA1, FHL1, RPS3, PRKAG2, DDX3X, PLEC, FASTKD4, IMPA2, LAMP1, GRPEL1, HDLBP, ME2, APOA4, PARVB, ACTG1, SLFN5, SERPINB4, NEFH, ANXA2, GNG12, TUBB2A, RAB1B, TUBA8, H2BK1, SRSF2, SNRPD3, KRT32, RPS15A, ARPC4, CHPT1, RPN2, KIF1A, PPP2CA, TMOD3, YBEY, RNGTT, KRT74, GNB1, AMY1A, MAP2K2, NAPA, RPS28, RDH14, HAX1, FBXW11, RBM4, MRPS18A, PSMD10, YBX3, RBFOX1, NSUN2, VPS25, LETM1, NDUFS8, ARL2, CAND1, PLCB3, ATP6V1B2, SFXN3, UNC45A, ESYT1, TRIM29, ACSL4, FMR1, KRT78, PHGDH, DDX19A, SCD, CNOT9, MCM2, KMT2C, MRPL55, AHSG, MRPS26, H1-1, RPS6KA2, DBN1, FADS2, AP3D1, KRT81, UCHL1, KRT36, RPL23, PEX16, FSCN1, SNRPB, RPL38, CDK14, GATD3, BSG, NDUFA5, SRP9, DCXR, DSG1, FH, BYSL, YWHAZ, EIF3G, RBMS2, H2BC12, TCP1, DLAT, RAB32, PDIA4, SKIC8, HSPA5, ANK3, CYB5R1, FLG, MRPS27, MSH6, IQCF1, NAMPT, USP5, RANBP1, CDK16, SMAD9, BTRC, MRPL14, IGF2BP1, UBR5, HSP90AB1, SPCS2, JUNB, NOP2, FKBP8, CCNB2, RALB, SRPRA, TRIM28, PPP4C, TUBA1A, RPL9, RPS2, AFG3L2, SRPRB, LTF, IQGAP1, PPP2R1A, GTPBP3, SNRPE, ACTC1, RPS5, ITGB7, CCT7, UBA52, COA3, DDB1, COPS4, STXBP3, CAPN1, EIF3CL, TUBA3D, POLDIP3, COX16, ALDH9A1, PPP2R2C, RAB5B, SLC27A2, STAU2, HNRNPK, WDR5, RHOT2, MFN2, PSMA8, MCM5, TIMM50, RPL23A, YTHDF3, DNAJA2, CCDC47, KPLCE, PRPH, CDK18, ARL6IP1, ZW10, GSPT2, RFC2, MAP3K15, FBXO32, PSMB1, COPB2, RAB3B, DNAJB2, PRMT5, KIAA2013, PSMD3, LCN1, TOLLIP, SERPINB5, CBR1, HNRNPM, TMEM43, PZP, PIKFYVE, FAF2, MRPL58, KRT2, GALK1, ATP5PO, RPN1, CYC1, ACAT1, ATP5ME, ORMDL3, PSMA4, FRY, MRPL57, CLU, ANXA6, CBR3, GNAT1, PAFAH1B3, ATP5MK, CSNK1G1, BCAP31, TSLIG3A, PEG10, PPIB, SET, NCBP2AS2, ZNF888, TRUB1, RAB39A, BLMH, CDK11B, ETFB, H2BC18, RAB6B, ATP12A, CNIH4, PCBP4, RAB23, CUL4A, SEC22B, RHOC, NDUFB10, DNAJA1, CTBP1, LY6D, MYG1, PDCD6, RPS8, MYL12A, EFTUD2, TYMP, ALDH1A2, ZNF701, HSPA9, PRKCSH, UQCR10, GMDS, TALDO1, ACTB, CPNE3, NDUFB5, TSLIG3B, SEPTIN11, PISD, CAPN2, RPL13, PSMD2, PSMD9, YES1, TRIP13, DNM1L, H2AZ1, CHD3, ATP2B3, TUBG1, PEBP1, TRAPPC3, TARS1, ATP2A1, MMS19, XRCC5, NDUFA13, LORICRIN, TIMM29, VAT1, ATP6V1H, TUBB2B, BPIFA1, YOD1, ENO2, PBDC1, RPS19, PRDX1, SLC3A2, GMPPA, EIF3I, TMX1, PNO1, PCCA, PLXNA1, BLVRA, AMZ2, EXOC2, NDRG1, H2BC13, UFL1, COXFA4, PDIA6, CAPRIN1, TUBB3, CALM3, RAP2C, HCK, HNRNPF, KIF1C, RBMXL2, PABPN1, CS, RPL24, MAIP1, HK2, IMPDH2, KRT72, CCT5, HNRNPH3, RPL28, DHRS13, RIC8B, ATXN10, UBE2E3, MCM3, USF3, NPM1, EIF2AK2, SLFN11, OXA1L, SERPINB3, ERLIN2, MAP7, CHST14, SETSIP, PPP2R1B, NDUFAF3, DRG2, QPCTL, PCBP3, TUBB4B, DRC9, PSMA5, RPS12, GNAL, RPL36, TRMT10C, ARL8B, PPP3CB, RAB4B, SLC25A12, MIMS1, CFDP1, ARHGEF18, HSPB1, SDF2L1, HNRNPA0, ECI1, RAB7A, P3H4, LYN, SCG2, TUBA1B, RAB15, CDK10, RAP1A, OLFML3, FABP5, RALA, PABPC4, DNAJC7, GOT1, RDH11, RPL7, RAB4A, CST4, GLS, MPST, VAPA, ISYNA1, CCT6B, RAB11B, CCL7, RPL32, PCNA, CCDC178, SERBP1, EIF4G2, UBE2M, COPG2, ALDH2, ERGIC3, CPNE4, SELENOV, RAB35, KPNA2, FARSB, KRT24, NTPCR, RBSN, HNRNPD, ACTA1, ACSL5, XPO1, CFHR3, BRAF, MYL6, PMPCA, KPNB1, EIF2S1, SHLD2, PA2G4, NDUFS5, UXS1, MYO1C, EHD3, LAP3, ARF1, SLC25A3, AK4, RTL8A, ARMC6, DDX5, APOE, PSMA1, KATNAL2, CSNK2A3, XPO5, EPPK1, DHX15, DHCR7, PIP5K1A, C3, CYB5R3, APOC3, NAP1L1, RPL21, TMPO, RGS11, C2CD5, RPA2, HNRNPU, SNRPD1, TMED2, NACA, GTF2I, SERPINH1, CRTAP, DNAJB11, RAB29, ACTA2, PDHA1, ARPC2, LRRIQ4, AHNAK, MTG1, CAND2, SLX9, NAA11, SEC23A, CUL3, INA, SLC25A13, HSDL1, SQOR, PPIA, CCT4, TNPO1, MICOS13, SRSF4, PGK2, TOMM70, RAP1B, GFM1, UQCC5, DHCR24, GGH, PRKCA, ATL1, CKAP4, PYCR1, DNM1, KRT10, ME3, DSC1, RPS3A, AFG2A, LGALS3, IDH3A, GNA12, PPP3CC, EGFR, MRPL40, EEF1A2, CETN3, PSMB5, PPP4R3A, H1-2, CLPX, ARFGEF1, FLNA, LACRT, PSMC5, RAP2A, MRPL11, MSH2, CTSD, DDX47, PDS5A, KRT13, SNRPF, HS2ST1, SHMT2, FGFR3, RAB3A, HSD17B4, H2AC7, RPS24, RAP2B, SLC25A5, RCN2, CPNE7, EIF3F, PRPSAP2, MFN1, RANBP3, CSE1L, SMARCA1, RPSA, MRPL22, CILK1, GSPT1, PGAM5, KPRP, NME6, LYRM4, AHCY, RPS6KA3, TIMM23, UBAP2L, TXN, AIFM2, PABPC1, TRAPPC1, AARS2, MSI2, ICMT, ALG1, SEL1L, S100A16, EMC2, SAMHD1, NME2, MRPL9, MATR3, SBSN, MAST1, CUL4B, IQCF2, CCT3, H2BC15, TSPYL1, GARS1, EIF2S2, IARS2, CNNM1, PCMT1, TMEM131, FXR1, EARS2, PRKDC, RALY, GAPDHS, CDK12, PDCD10, GNAT3, CUL5, G3BP2, CALML3, LBR, TRIM4, LARS1, MASTL, EIF4E, VDAC2, KRT35, TIAL1, STRAP, PSMC6, AHCYL1, POLR2B, DYNLL2, MYH9, MTHFD1, AHCYL2, ITIH4, DDX39A, MFGE8, AUP1, PSMD8, PPP4R3B, APOC2, AVPR2, PFKP, ATP1A2, HK1, PPP2R2B, KDSR, YWHAH, EIF3D, VCL, ACAA2, EFCC1, MYL6B, AGPS, NAPB, H2AC6, STK25, ELOVL7, SERPINB13, KRT25, RPL39, H3-5, SSR4, KLKB1, DCAF6, POTEF, DDX21, RASSF9, PKP1, CFL2, SEC61A1, CPNE9, PPP3CA, SUN2, TMEM97, TPM2, SRSF6, KRT75, MRPS31, OCIAD2, GNA13, MSI1, TMEM214, PRPF6, LDHB, OAT, OXR1, SF3B2, MARK2, FXR2, WBP2, S100A7A, PPP2R2A

Column: mmc2.xlsx-PROTEINS-Ensembl_Gene_ID
Genes (1615): TRIM4, RRAS2, RPS27A, TMPO, LGALS3, PREB, ALG1, DNM1, WDR5, DNAJB1, DNAJA2, H2BC11, ALDH3A2, GMPPA, YBX1, ACOT8, HDDC2, ECI1, EMC1, RPS7, HSPA6, TUBB3, SERPINB2, PSAP, NONO, JUNB, NIPSNAP2, FASTKD4, PDHB, PCCA, RRAS, HDAC2, ENO1, SEC61A2, HK2, GGH, GCDH, PPP2R2C, KRT19, SNRPA1, PSMD8, RPL23A, PGRMC2, EIF3C, TGM3, RARS1, EIF3G, QPCTL, DNM3, UBE2E2, KRAS, ITIH4, PCBP1, COX15, ORMDL2, DDX19A, SEPTIN6, TRIM28, PHGDH, LYZ, FARSA, DARS1, PRDX5, KHSRP, VPS25, ACTA1, CPVL, SCGB2A1, DNAJB6, RPL22, PPP2R2D, PLEC, ST13, COQ5, OGFOD3, ADRB2, RAB2A, HPX, HPRT1, NVL, G3BP2, MRPL11, PHB1, TUBA4B, PFKP, LRRC59, SNRPD1, FAF2, SAMM50, RPL18A, SLC25A13, MCM7, MRPL33, PDIA4, KPRP, SRSF1, HSPB1, TIMCC, CP, MTX2, MRPL22, KRT81, RAP2B, FARP1, AMY1A, ATP6V1B2, YBX3, EIF2AK2, FAR1, CSTB, GBA1, COPA, ATP6V1H, UBA2, TXNDC5, FAM162A, POLD1, ANXA1, GRPEL1, ARFGEF1, VAMP2, MAP2K7, SLC27A2, HSP90B1, LACRT, TOR1A, CDK11B, COA7, TFAM, PSMC5, PPP1CB, RAP1A, ACTB, ATP6V1E2, SLC25A31, H2AZ1, UBE2D3, CERS2, TYMP, APCS, PSMB7, PPP1CC, EIF2S1, YWHAB, RASSF9, CCT2, RPS14, HSD17B4, PSMC6, MFGE8, HNRNPA2B1, MRPS7, DNMT1, ACAT1, APOH, TIPRL, MCM2, SNRPB, H2BC13, LCN1, KRT13, GLRX3, NUDT21, CEPT1, TUBA8, ITIH2, COA3, GSN, PCYOX1, DNM2, VPS4A, NCCRP1, TMX3, MRPS11, PPT1, TIMM23, ELOC, FADS2, CHCHD3, NDUFA12, C3, CHD5, SKIC8, HSPH1, STRIP2, USP7, H2BC14, PID1, ABCF2, TMEM131, RRAGC, PSMC1, SLC41A3, CDK10, SCD, ARL5A, DDX19B, SRPRB, PSMD12, TPM2, RPS28, SERPING1, HKDC1, SCO2, ACTBL2, RTL8C, PEX16, P3H4, PGRMC1, KTI12, KDSR, VAPB, UBE2D2, SHLD2, DRG1, RPS4Y2, RPS16, INA, GSPT2, SMARCA1, OLFML3, C1orf226, ATP5F1C, DIRAS1, RPL35A, PNP, COQ8A, SUCLG1, SUN2, ALG2, FBXO32, H2AC12, MYG1, MLEC, ESYT1, GNAL, RO60, SNRPC, PPP4R3A, NDUFV1, PRKAR1B, KRT2, PHB2, SF3B3, CCDC47, MCM4, SERPINA3, TRUB1, MYL12A, PDIA3, RAB5B, NOL7, PLCB3, CST1, KRT79, SEC11A, ATP2B2, CFHR3, RALA, ALAD, PERP, PDS5A, TMED4, POLR2B, SAR1A, RALY, H2AC20, MRPL14, FSCN1, KPLCE, PTP4A2, H1-2, SEC63, CTSA, PTPN1, EHD2, NDUFAF2, EEF1A2, RIMOC1, KRT35, COPS8, ARF5, TIMM23B, SFXN1, CST6, KLK5, HAL, SLC25A6, RFC5, HSPA4L, CALR, DEK, RAC3, MSH2, GET3, ITGB2, ME1, RPL23, ACADS, FABP5, RAB3C, SEC22B, KRT15, ACSL5, METAP2, KRT6B, TMEM33, ALDH9A1, CUL1, PRPF6, CUL2, ELOVL7, PCMT1, EEF1G, JUP, CCDC127, CAD, ARMC6, PRDX3, PHETA1, SRSF7, CUL4B, HLA-A, CUL4A, VCL, STXBP3, EIF2S3B, KRT26, VAT1, HBB, RPS8, NTHL1, POTEI, TIAL1, KATNAL2, UTS2, ANXA2, GNA13, TARDBP, CCT8, BYSL, ACSL4, MCM6, IDH3G, RPL36A, MSI2, IMMT, SLC25A1, ARL8A, NAPA, EIF2AK3, PRDX2, EIF2S2, SERPINB13, ARCN1, HDLBP, S100A2, ME2, VDAC1, ALDH1A3, CSE1L, STON2, SCGB1D1, RPS23, PRPS1, RPL15, RPS6, PUM2, HSP90AA1, ORM2, RAB11B, TECR, RPN2, GNB4, BCAP31, GRWD1, CFAP20, PSMC3, LARS1, TALDO1, NME2, PSMB2, PYGB, SLFN11, RBMX, MTOR, PSMD14, RAF1, BRAF, RPL35, KRT17, SRSF2, SMAD4, SET, SEC23A, HSP90AB1, IVD, HSD17B10, SEC61A1, EMC7, KRT10, APOA2, YTHDF3, PSMD9, H2BC15, POF1B, ARF6, ALDH1A2, SYNGR2, SDR9C7, MRPL34, LAMP1, RNGTT, ARPC4, AIFM1, DRC9, BTN2A1, MRPS23, CCT3, TMX1, CALM3, MYO6, RBX1, CLPB, XPOT, HNRNPA0, TMEM126A, TRAP1, PEG10, RAB18, CHD3, SERBP1, FEM1B, INSR, ATXN1, PSMD1, RAB5C, KPNA2, STAU1, IQCF2, PRDX1, PLBD1, FAM3B, MRPL58, DIS3, RPN1, GPN1, HSPE1, CDK1, DAD1, YWHAQ, ACTA2, WBP2, IQGAP2, KLK11, UBR5, PTRH2, ORC4, VPS35, PSMA6, MAST2, DDB1, PLXNA1, KRT84, APOO, TMED2, GNAQ, HS2ST1, H2BC12L, TRAPPC1, LRRC1, ARL8B, HELLS, EIF3E, NDUFS8, HDAC1, KRT14, RPS15A, VPS4B, NAPB, SERPINC1, OCIAD1, YTHDF1, CUL5, TUBA1A, MTHFD1L, MTX1, ITGB5, RPS6KA6, TCP1, CSNK1G1, LANCL1, CALU, TOMM40, SEPTIN8, TLE4, ATP1A2, CMPK1, SKP1, PPP2R1B, UQCC5, MRPS18A, EMC3, SEMG1, AIFM2, DPM1, MTARC1, PRSS3, RAB9B, PPIF, SNRPD3, PDHA2, RPS10, RAB6B, CCDC22, MYL12B, GAPDHS, TRABD, ERLIN2, LTF, KRT36, PARVB, XPO1, IMPDH2, ATAD3A, ORMDL3, SACM1L, MCMBP, GNG12, ARL5B, RHOT2, DNAJC10, SEL1L, ACADSB, SDF2, SLC3A2, RPS20, MRPL57, STT3B, H2BC9, DSG1, APOA1, IDH2, U2AF1, AUP1, APMAP, RBSN, H2BC3, TLE2, IGF2BP1, ACACB, C1QBP, MAST4, CNOT1, EIF4G1, ADAM10, RAB7A, KRT7, MSMO1, APOB, MARK2, PSMD4, FLNC, PGK2, PSMD10, PSMC2, CNP, TMED10, UBE2N, RAB23, VBP1, MCM8, ATXN10, CTPS1, ARF4, RALB, KIF1A, RBM4B, TMEM109, KRT75, INO80, IGF2BP3, UQCR10, RAC1, DDX1, YIF1B, SDF2L1, HADHB, VDAC3, ARF1, DHCR24, ACSL3, RPL4, SPTLC1, TKT, YWHAG, UBR4, EIF3D, AURKAIP1, ELAVL1, PTPN2, PIKFYVE, KRT86, OPA1, PSMD3, MCM3, FKBP4, TUBB4B, RPS19, TUBG1, TOR1AIP1, TLN2, EIF3A, H2AC1, RAC2, XPNPEP3, IL37, EPB41L3, RPS3A, C9, HADHA, MAT1A, COPG2, MRPS21, ANXA5, PRDX4, FLG, TIMM44, HNRNPM, APOC3, CAB39, SMARCE1, ATP5F1B, NDUFAF4, UQCRFS1, HNRNPD, SETSIP, EFTUD2, ME3, RDH11, GNB2, PSMD2, MRPS2, NEFM, CBX3, UBIAD1, GFM1, ELOVL1, KRT9, VDAC2, MIXL1, UPF1, CHST14, TXN, PSMB4, PPP3CA, AHSA1, GLUD1, KMT2C, DNAAF5, LGALS3BP, PCDHA8, LMF2, PRPS1L1, GARS1, DAP3, RER1, EIF3F, UBE2E3, MOGS, GET4, MDH2, CDC37, ANXA11, MTG1, RAB3GAP2, TTR, SAMHD1, DNAJA1, PLAA, SERPINB3, CREG1, SPCS2, CAPN2, ETFB, MYL9, COX4I1, IPO5, ACSL1, RAB2B, ACTR2, ORMDL1, IRAK1, RPL3L, YWHAH, BUB3, CSNK2A3, TRIP13, RPL17, MYO1A, PRKCSH, IQCF1, TUBB8, A2M, SEPTIN11, QARS1, ATP6V1A, PRKRA, UBXN6, RTN4, CNNM1, CAND1, YARS2, RAB25, ECHS1, PDHA1, EIF5A2, PC, RAB3D, RAB31, AP2M1, AP2A2, VSIG8, SNRPA, FDXR, CSNK1G2, CFL1, NEFH, ELAC2, RPL28, HM13, SYNCRIP, GRK2, TIMM50, SRSF4, CALML5, RPS3, ERP44, XRCC6, NDUFB10, GC, PDIA6, RGS11, YWHAZ, CAPZA1, KRT5, RPL12, RPL8, MASTL, TUBAL3, RRAGD, CUL3, DSC1, SRP14, HSPA4, PPP2R1A, TTC19, PPIB, MYL6, AZGP1, S100A16, HNRNPAB, KIF1B, RBMXL2, MLF2, RPL36, ARL6IP1, RAB4B, CTNNB1, EIF4G2, GM2A, MYO1B, GNA11, CSTA, SRRT, RBFOX3, FLNA, SERPINA1, EIF4E, UBE2E1, HLA-B, RBM14, RPS2, UMPS, KIAA2013, LBR, UXS1, SLIRP, ORC6, PKP1, AMY2B, ERCC2, APOA4, PABPC1, DNAJB8, HBD, DDOST, CS, RPLP0, ARPC2, RPS5, TMPRSS13, UFD1, ZNF701, STRAP, RTL8A, NAA11, GPNMB, PPIP5K1, TMEM161A, RPL19, RUVBL2, PYCR1, A1BG, BSG, H2AZ2, TOMM70, UBE3C, RAB29, SNRPB2, PPIA, STT3A, NFS1, DNAJB2, SNX32, ESYT2, NME3, GSDMA, DCD, KRT27, H2BC21, UBE2G2, VAMP3, PNO1, RPL39, PABPC3, CRYZ, RPL14, PBDC1, EGFR, SORD, CHCHD1, YME1L1, ALOXE3, KRT6A, STRN3, STRN, UCK2, POLDIP2, HSD17B12, VWA8, TRAPPC5, ALDH7A1, CLTCL1, NDUFS2, KRT78, AK4, TST, RPS12, RAB21, ATP6V1B1, LIG3, CTSC, RBBP7, DHRS7B, DDX39A, RPL36AL, CTNND1, CTSH, NSDHL, LRPPRC, CLTC, RPL26L1, HBG2, NDUFS6, RAB9A, TM9SF3, ATP5F1A, RPL3, FANCI, A2ML1, KRT76, KRT85, GOT1, GSTP1, ATP2A3, GNAS, HSPA2, H2AC14, PCBP2, ATL1, IMPDH1, LMNA, MPST, TRIM23, MLH1, NACA, RAB3B, RAB32, GNAI3, HBG1, DDX41, RBMXL1, HSPD1, CHD4, ACTG2, EIF4A1, AIMP2, MFN2, MTHFD1, TMEM43, SEMG2, HINT1, ACADVL, UBC, MYH9, MTHFD2, MAP7, ATP6V1E1, EHD1, H2AC6, KIF1C, UBL5, COPB2, H1-4, MED12, DDX47, ANXA7, TUBG2, KARS1, HNRNPDL, BAG2, AP1M1, NRAS, IDH3A, PRKDC, LAP3, MYL6B, TRAM1, TUBA3D, CPNE2, POR, PRSS37, PFKL, KRT38, ERP29, EHD3, AHSG, PSMB1, PSMB6, PTP4A1, P4HB, FARSB, CCT7, GNB1, SEPTIN7, GOLGA4, NOP2, PABPN1, STK39, CSNK1G3, PSMA3, COPB1, RPL21, TLK2, GSPT1, CKB, TADA2B, SRPRA, TMEM70, RAN, CCL7, STAG3, PABPC4, ANK3, RAB10, ETF1, CHPT1, RPSA, SERPINB7, CKAP4, DNAH8, RPL27, RRAGA, IDH3B, PRPS2, HNRNPF, DDX3X, ACADM, PPIP5K2, HMOX1, CCT6B, FLG2, HNRNPH3, RPS21, KRT73, DHX15, IER5, COX6C, ALOX12B, RFC4, EMC2, LPCAT3, DSTN, DNAJC7, CLPX, TUBB4A, RAB6A, ANKRD61, AMZ2, PSMA7, RPS11, ACTG1, OXR1, DTYMK, S100A7, LONP1, GNAI2, AFG3L2, MRPL10, PLBD2, APOE, PFKM, TUBB2A, RPA2, SNRPD2, S100A11, DLAT, NPEPPS, EIF3H, FASN, PABPC1L, RABL3, TARS1, RAB1B, SLC41A1, ATAD3B, PSMD11, H2AX, DDX21, POTEJ, EFHC1, COPE, HSPA8, CAPN1, PNPT1, PLOD1, EARS2, PA2G4, ITGB1, YBEY, ADPGK, LYPLAL1, SLC41A2, MAP2K1, PPP3CC, HNRNPA1, ACP1, OAT, ARF3, IARS2, FHL1, ATP1A3, WDR17, FASTKD1, TIMM29, TMEM167A, MRPL53, PLXNA4, DPH2, RPS15, GNA14, RAB38, CCDC86, RPS29, NUCLEOLIN, CLPTM1, RCN1, DDX5, CST2, RPL37A, TUBA4A, FKBP8, SERPIND1, H2AJ, VTN, PPP4C, CAT, PSMD5, FEN1, KPNB1, COPG1, EIF2S3, SH3BGRL3, RACK1, LRG1, IDH1, MAST1, CCDC88B, ERGIC1, PPIE, JHY, RBFOX1, NAMPT, LEMD2, MAP3K15, UBA52, EEF1E1, NAA10, CNOT9, PSMD6, CAPNS1, AARS1, PKM, PIP, DDX3Y, AGPS, MRPL46, KRT83, BLVRA, HP, NDUFA9, SKIC3, SEC61B, ALDH3B1, POTEE, TUBA1C, NSUN4, PCNA, EIF5AL1, PSMA5, DMBT1, TPI1, SLFN13, RPL11, PSMA1, SLC25A12, ATP5MF, MRPL17, RPL31, ATP5PD, PFN1, TPP1, ERLIN1, PDCD10, UGGT1, DYNLL2, SHMT2, NTPCR, NIPSNAP1, KNG1, LY6D, RRM1, METAP1, RPL32, LMAN1, RTCB, EPPK1, VAPA, ENO2, IPO7, CRTAP, SFXN3, MAIP1, ARHGEF18, VIM, DHCR7, APRT, SAR1B, TUBB6, RPLP2, UCK1, CYB5R1, HPR, RPL29, SIGMAR1, PPA1, HNRNPK, ECM1, IGF1R, RCN2, H2BC17, RRAGB, CCT4, SRP68, ISYNA1, KRT16, CDK11A, ATP5PB, KRT18, GDPD3, RPS27L, RPL38, S100A7A, NDUFA13, ATP2A2, KRT6C, TMED9, CNDP2, EIF3I, TOLLIP, CLU, TSLIG3B, PRR23D2, CCDC175, SND1, MAST3, SEPTIN14, PYCR2, TMEM97, PPP4R3B, PTK6, IGF2BP2, DNM1L, UQCRC1, H2BC12, RANBP3, STAU2, ARL2, APOC1, GPX1, EMD, ALDH3B2, NDUFA5, UBE2M, LPGAT1, AMY2A, RAB1A, RPL34, DDX25, PZP, HNRNPH2, RPS13, MATR3, EPRS1, PISD, MYO1C, XRCC5, RAP1B, AAAS, KRT4, RPS6KA2, PRMT1, BPIFA1, S100A8, GANAB, PSMD7, IRS4, MRI1, NDUFS5, SLC25A5, SERPINB12, EIF3CL, HSDL1, SLC25A17, SDHA, EIF4E2, TRMT10C, G6PD, NOP53, UNC45A, GALK1, HDHD5, EEF1A1, CNIH4, LRRC15, SMARCA5, SERPINB5, FKBP11, DDX4, DNAJB12, CTBP2, KRT80, HNRNPA1L2, HLA-C, CAPNS2, SLC25A11, MAPK1, RAB35, VCP, SELENOV, RAP2C, DBN1, H2AC21, CASP14, RAB13, KRT1, RAB6C, MRPS34, DDX46, HDAC3, EIF3B, LDHB, CAND2, TRIM29, PARP1, CAPRIN1, IGLL5, FLNB, PGAM5, BLMH, TNPO1, ATP5MK, KRT28, F2, GIPC1, PPP3CB, RANBP1, SRSF3, TLE3, MARS1, KRT3, GPHRB, PTBP2, RBM4, MAT2A, HNRNPA3, RAB8B, EIF4A3, FFAR1, CCT5, RPL7, MYBBP1A, TMEM11, PSMA8, DNAJB11, NDUFS7, ACKR1, HTRA2, COL1A2, SFPQ, PRPH, HAX1, STUB1, SLX9, RPS26, RHOA, SRRM1, HARS1, DSP, RAP2A, RUNX1, MYH10, RFC2, GPD2, NUDC, FECH, HSPA5, ARFGEF2, ACTC1, ALDH3A1, H1-10, COPS4, TBL2, RPL13A, GFPT1, HTRA3, SBSN, STRN4, MPC2, CFL2, G3BP1, FAR2, DLD, ILF3, CDC42, PRDX6, PIK3C2A, MFN1, RPL10A, RHOC, SSR4, PGK1, MSH6, CPNE3, RTL8B, COXFA4, CCT6A, NSUN2, RAD51, ZMPSTE24, S100A9, RPS6KA3, FLOT2, CREB1, SRSF8, NOP14, RHOB, NEFL, CALML3, PPM1F, PDCD6, RAB14, RANBP6, COPZ1, UCHL1, PI4K2A, KRT8, PMPCB, TGM5, MAP2K2, TTN, CIT, AVPR2, XPO7, ATP2B3, YOD1, PSMA4, APOD, HK1, RIC8B, DCUN1D5, ZNF888, HNRNPC, PAPOLG, SNRPE, H2BC18, S100A14, SEPTIN2, SRP9, PPP2CA, ILF2, UFL1, ENO3, MRPL16, SYVN1, SNRPN, AP3D1, DNAJC19, PPP2R2B, ATP12A, TPM3, YARS1, RPL9, SRP54, COX5A, KLK7, APOC2, DCAKD, HNRNPU, ATP5F1D, TRMT112, PUM1, IDE, RAB8A, SNRPF, UBB, EIF4A2, RPS4Y1, GSTK1, DRG2, DCXR, PTBP3, DHX9, PLCB4, RPS24, PPP1CA, RPL6, PRKCD, GNB3, CCDC178, EIF3L, KRT77, PAICS, ALDH18A1, RPL30, ACAA2, LPCAT1, NDUFA10, NDUFAF3, PMPCA, MRPS26, AHCY, MSI1, IARS1, NME1, NARS1, NAP1L1, TUBA3E, SCPEP1, LETM1, EEF2, C5AR1, SUB1, RPL5, RAB30, AHNAK, HBZ, KRT71, ALB, CUX2, ATP5ME, DYNLL1, HRNR, STIP1, DES, MRPL30, UCHL5, SERPINB4, ARG1, NMT1, AAMP, RHEB, BPIFB1, PEBP1, CTSD, XPO5, NT5C3A, GOT2, DSC3, SGPL1, PSMD13, FUS, TARS2, CYB5R3, PLXNA2, ATP5MG, SRSF6, ARL1, ATF1, GGCT, ATAD3C, MRPL55, H2BC5, KRT25, GATD3, EHD4, PIGR, MCM5, LMNB2, TLE1, FRY, IL36G, IMPA2, RPL24, ATP2A1, RFC3, ATP5PO, RPS4X, AP2B1, RPL26, C4BPA, MMS19, SCG2, DENND5A, NPM1, JCHAIN, RPL27A, LMNB1, DDX17, CYC1, TLK1, GAPDH, CFDP1, SERPINA12, IVL, ALDOA, YTHDF2, RNF113A, RPL13, SDHB, ANXA4, LCN2, CHP1, HSPA9, ACSL6, RANGAP1, S100A6, KRT72, ATP13A1, ASAH1, RPL10L, RIC8A, ETFA, ALDH2, SLC25A3, CSNK2A1, DLST, EPHX1, SLC25A4, ACTN1, DYNC1H1, SFN, ITGB7, PPP2R2A, ATP1A1, TPM4, RDH14, KLKB1, TUBA1B, PSMB5, PLD3, RBBP4, RPS27, FRYL, SAE1, CTBP1, GPI, CFH, QKI, GFPT2, RAB11A, PPP2CB, TMOD3, USP5, ANXA6, DCAF6, LRRIQ4, HACD3, RAB6D, COASY, SPTBN1, CENPE, DNAJB9, H2AC7
